Paper: PMC9822106 (part 63 of 178)
Source: Rummagene, which extracts columns of genes from supplementary tables. Genes are given as human symbols even where the study used another organism, and not in the table's order.

Column: pcbi.1010761.s009.xlsx-Epi_GEMs-V540
Genes (46): ZNF394, ASS1, CIPC, ZFAT, SFSWAP, ZCCHC7, XYLT2, MACC1, GRAMD4, TRIM8, UBLCP1, PRSS23, FMR1, CDK1, MPZL2, CREM, TMEM204, ITPRID2, SERPINB13, MAN2A1, ERAP1, NR2F2, ABHD17A, NFIB, SBF2, THEM4, ETV3, YPEL4, RIPK2, LTA4H, TM6SF1, CHMP7, SEC16A, NUP107, AP5Z1, GATA2, PRKAG2, BACH2, MIA2, UBAP1L, TFPI, DHX30, PRR14L, TRMT1, TMX3, MYBL2

Column: pcbi.1010761.s009.xlsx-Epi_GEMs-V541
Genes (44): NSUN6, MAFB, EDEM1, SFXN5, HYCC1, RECQL, PTGER2, THAP5, ARHGEF37, CHD8, RUBCN, RAP1GDS1, RNF14, VCL, SPAG9, DPP4, LYAR, CTDSPL2, TMSB15B, SPOP, IFIT1, ZDHHC1, ARRB1, GNG11, HELZ2, HELZ, CRTC1, ACLY, TMEM154, MORC3, LIPA, FGL2, PHLPP2, TRIB3, R3HCC1L, EEIG1, MAGEE1, NRIP1, MAN2A1, ELP2, WWP1, BMPR2, TUBB6, STX3

Column: pcbi.1010761.s009.xlsx-Epi_GEMs-V542
Genes (41): RBM22, SNAI2, FAM43A, C1orf56, CCDC144A, GRIPAP1, PSEN1, CPSF2, RNF170, ZEB2, MAML2, CXorf38, PDLIM5, AHR, NEMP2, PIAS2, CREB1, RAI14, GSTM3, RXRA, SYNJ2BP, SSBP3, PDS5A, KCNMA1, RNF146, SERPINE1, OXR1, SPAST, RNF6, BTG1, GPRC5A, SOX2, RAB1B, RPS6KA3, SNX9, HUWE1, ATF1, GNB4, TMPRSS11D, CCDC186, SWAP70

Column: pcbi.1010761.s009.xlsx-Epi_GEMs-V543
Genes (45): EHBP1L1, TNFRSF25, RAB13, GABARAPL1, GTF2IRD2, LPAR5, CLDN4, EDN1, RNF4, HOOK3, RHOBTB3, BICDL1, NCR3, STARD3, SNX14, CEP135, SNAI1, ISG20L2, INTS8, SMNDC1, NT5C3A, ASRGL1, VMO1, TMEM91, ATP2A3, ZFC3H1, ID4, CD6, STAC3, CBLL1, SLC25A24, MIDN, EP300, SHISA2, CARD11, TSLIG2, KMT2C, IFIT2, THUMPD1, NDRG2, UNC13D, LAMC1, TAOK2, ADAM15, SERINC2

Column: pcbi.1010761.s009.xlsx-Epi_GEMs-V544
Genes (44): TCAP, MED15, GON4L, H4C8, SORL1, NBL1, GABARAPL1, TLNRD1, SFSWAP, ABCA5, CLIP4, KDM3A, COL4A2, PLEKHF2, SP4, S100A13, POLRMT, ACP5, ATXN7, FBXL3, DHX34, POLR2A, TIAM1, GTF2B, H4C5, PCYT2, LRFN1, TVP23C, METAP1D, GCLM, NIPBL, QRICH1, HBA2, PIK3R1, PGBD2, COXFA4L2, AP4B1, GM2A, FRAT2, CALML3, ESYT2, IGIP, CDADC1, NBR1

Column: pcbi.1010761.s009.xlsx-Epi_GEMs-V545
Genes (46): OTUD7B, CUL3, AGO3, LAIR2, OPA1, STAT6, MARK2, CRYZL1, PLCB1, AGMAT, PRKAA1, C3orf38, CENPT, CTCF, TFF3, TMCC1, BCL2L1, UBE2C, SPG11, ANKRD52, ZBTB33, SPINK5, FBXO21, ELL2, SYNPO2, USP9X, FBXL3, DUSP14, CHST2, RGS3, PRMT7, HSPA1A, LTBP4, PPP3CB, MAL2, MTERF1, GTF2B, MSI2, TUBGCP2, MLLT11, XRCC4, SFMBT2, SNX14, CYB561D2, PEX26, CPD

Column: pcbi.1010761.s009.xlsx-Epi_GEMs-V546
Genes (43): ZMYM5, PGGT1B, MAP3K7, PELI2, CENPV, AP1G1, RAP1GAP2, ZBTB20, OPN3, PCGF3, MED23, MAP3K11, NUSAP1, CCNL2, RORA, NBAS, LUM, ZNF773, FNDC3B, ZNF266, MYH11, ESF1, ZNF234, SNAI2, FAM167B, SUN1, NFATC2IP, DST, SYP, GALK2, OTULIN, PHACTR4, SLC25A37, DENND1B, METTL3, PHF6, ZNF775, KLF16, ARK2N, GATAD2A, MVD, WAPL, UBASH3B

Column: pcbi.1010761.s009.xlsx-Epi_GEMs-V547
Genes (44): SIK3, ZNF287, STK24, RALGDS, NSUN6, TMEM170B, TBC1D15, CCDC144A, CCDC174, VEZF1, COL15A1, IVL, MXI1, CHORDC1, KLHDC10, CPSF7, SAMD4A, MMS22L, RBP1, EGR1, EPB41L3, IRF2BP2, TMPRSS2, TBCD, ZBTB35, RAB21, ING5, ANKRD37, TRIB1, POLR3E, CD40, MIOS, ADAM19, PKN2, SLC36A4, PANK2, DUSP23, XPO1, GTF2B, H1-2, PSTPIP2, TSLIG2, SLC7A11, HEATR5B

Column: pcbi.1010761.s009.xlsx-Epi_GEMs-V548
Genes (44): RNF146, TBC1D31, ZBTB11, STARD3, DENND11, NUDCD3, NEU3, BAZ2B, DEPDC5, SESTD1, CHCHD6, CST6, KMT2C, IL1R2, SEMA6A, PI4KB, AKR1C3, AOPEP, HILPDA, FCN1, LASP1NB, DUSP6, REC8, SERPING1, MYOM2, ABHD17A, TTC21B, EGLN1, CENPV, SERPINB13, RECQL, PPP1R12C, CERT1, MSC, MED15, BRD10, CARS2, ZNF318, ACTN1, ARMH1, CMTR2, HIPK3, BATF3, IFI44

Column: pcbi.1010761.s009.xlsx-Epi_GEMs-V549
Genes (46): TBL1X, H2AC8, ANKH, VPS36, ABAT, PGF, EML2, ARL14EP, NEO1, TPRG1, BLTP1, ZBTB11, ESYT2, CHORDC1, SMG5, CENPT, ASNS, TBK1, MSL1, ANKRD36B, TUBB6, NUMA1, GBA2, PIK3AP1, FOXP4, MID1IP1, SLN, TMF1, CYP3A5, PXN, MAP2K7, ENPP2, EIF2AK3, PRKAR2A, AP3M2, ANKRD42, CENPL, TC2N, TMEM120A, PI4KB, RNF216, ATF7IP2, CAAP1, H1-2, DYNC2I1, CPSF7

Column: pcbi.1010761.s009.xlsx-Epi_GEMs-V550
Genes (48): TNRC6C, EHMT1, ZBTB48, ITGA1, PLEKHN1, ZMIZ1, PPP2R5A, SRBD1, IL4I1, JOSD1, CNBD2, MTMR11, MIOS, NFAT5, RERE, ZBTB22, DNAJB4, RNF170, TMX3, SEMA3A, GPS2, ASPM, SUCO, EDNRB, COX7A1, BICD1, DLG1, KIAA0930, COL8A1, INTS8, MAD2L1, FBXO48, NAA25, PHTF2, BRD9, FANK1, KCNMB3, KRTDAP, CACUL1, ZFX, CBL, INTS3, BPIFB1, ZNF281, SUZ12, SLC2A11, SYNE2, TRIM33

Column: pcbi.1010761.s009.xlsx-Epi_GEMs-V551
Genes (46): EMP2, NUFIP2, LAIR1, VPS39, KIAA0232, PUM2, STX16, TRIM59, LRRC27, DYNC1LI2, ZNF280D, GNAQ, NABP1, CAMK2G, PPP3CB, CMC1, WDR48, IRF2BPL, STXBP5, TCF7L2, ZNF7, ARHGEF2, MLLT10, MAGT1, SBSN, APOE, NOL9, PLPP5, PIP5K1B, ALDH3A1, ZNF703, RFX3, EMB, DSG3, LYPLAL1, SMIM14, RASSF6, MAN1A1, UTY, TTC7A, ECE1, PRKAA1, TNPO3, S100A8, SORBS2, ABHD5

Column: pcbi.1010761.s009.xlsx-Epi_GEMs-V552
Genes (43): ITPR1, TOB2, PIEZO1, FAM91A1, CHI3L1, NXPH4, SF3A2, NPW, SFT2D2, SNAI3, ZNF493, ATXN7, MT1E, TBX1, SYNE2, SPMIP4, PLK2, SMCO4, LIPA, IFITM3, OMA1, USP36, CD14, TMPRSS11A, ZNF577, CDKN1A, MBD3, CNTRL, GGA2, ACLY, MCM7, STATH, CREB1, NCOR2, KBTBD2, ZNF583, PLPP1, AP3M2, CLSTN1, MAVS, VIRMA, ATF7IP2, TMEM140

Column: pcbi.1010761.s009.xlsx-Epi_GEMs-V553
Genes (45): GRN, LYNX1, URGCP, ZNF561, PDIK1L, TLNRD1, NR2F2, PPP1R3D, HPS1, AVL9, MEMO1, ERGIC1, PSME4, RND3, FAM8A1, KLHDC4, PGD, CORO1C, ACLY, S100P, LIPH, AK5, DNAJB1, TET3, GATA2, IER5L, EFNA1, FOXO3, TSLIG2, RNF14, FYRD1, EHF, CEMIP, HUS1, P4HA2, GAS7, CCNT1, AKAP12, USP33, EXOC1, STK26, CHD1L, MSL1, S100A11, ASAP1

Column: pcbi.1010761.s009.xlsx-Epi_GEMs-V554
Genes (45): STX17, SAP30, CD22, NEU1, PARP6, CNN3, KIF22, LIPA, RRN3, RARRES1, DENND2D, CCDC146, SORL1, RLF, ASPSCR1, APOL2, NOTCH2, RNF146, NINJ2, SERTAD2, PECR, ZNF222, BICDL1, INTS6L, PHC3, G0S2, CEPT1, ODAD3, SERPINB13, PIK3C2A, CCN2, SERPINE2, CD300E, INPP5K, ZNF12, HMGCS1, TCF7, TFDP2, ARHGEF2, PPFIA1, CCDC88B, HPS1, SFT2D2, FNDC3B, TRIM59

Column: pcbi.1010761.s009.xlsx-Epi_GEMs-V555
Genes (47): MRI1, VCL, RP9, PRKAR2A, EIF5AL1, USE1, AHI1, DUSP22, SUPT6H, STAT4, GLUL, IGFBP4, CLK2, IKBKB, DGCR2, CD81, CCNT1, SLC22A15, FRMD4A, BORCS6, ARPIN, DGLUCY, BMAL1, CTCF, RIT1, AUTS2, WDFY2, RAB9A, DSP, NUP58, SRGAP2C, NGDN, DENND5A, PEX39, CEP350, NABP1, TRPM2, SMARCD3, TARBP1, USP33, UVRAG, MIDEAS, CD68, CAPN15, CCDC57, ZNF225, PYROXD2

Column: pcbi.1010761.s009.xlsx-Epi_GEMs-V556
Genes (46): PRR14, LYST, DTX3L, KPNA6, HUWE1, RAB5B, RARRES2, NRAS, FUOM, RREB1, CTSC, COL12A1, HYCC2, DBT, TRAPPC10, TLE4, NADK, ZNF644, RGS16, PI4KA, HDIP1, RHOV, LPAR6, SVIL, H2AX, ZNF319, PEX39, KLF16, ZNF362, PITPNC1, TTC22, GADD45A, CAPN3, RBM41, ATF1, ZNF254, ATG16L2, LRBA, CUL5, TNRC6C, SLC40A1, SUN1, HBA1, DNAJC10, TMSB15B, MBD3

Column: pcbi.1010761.s009.xlsx-Epi_GEMs-V557
Genes (48): FAR1, MAML2, C2orf42, STK26, PLEKHA1, VTI1A, CNOT8, RABGAP1, NIPBL, SHTN1, GLIPR2, SOX4, STAU2, CKAP2, SC5D, TMEM106B, IRAK4, SETD2, BBC3, NPEPPS, PCIF1, UBXN11, PPP2R5E, CKB, FILIP1, TP53INP1, RNF141, ANXA1, HNMT, PPFIBP1, FGD4, BRD3, TSLIG2, ACKR3, MYLIP, RAB9A, PTP4A3, ATXN2L, PDGFA, TMEM91, DLC1, CBLB, GNPAT, ZNG1E, MYH11, CXCL5, SLC35A3, EXOG

Column: pcbi.1010761.s009.xlsx-Epi_GEMs-V558
Genes (45): SLK, SPRR2G, MEF2A, FAM91A1, DLL4, ACOX1, APPL1, ZNF236, PTCH1, THAP5, ZC3H8, TRIM59, PPP4R3B, TUG1, RAB3GAP1, ZNF540, TBC1D15, RHOT1, RNF24, NQO1, PEX26, SCO2, CTHRC1, TFDP2, TBKBP1, JARID2, TRIM4, RHCG, DENND2D, SLCO3A1, NR1D2, ATP11A, OAS3, MICU2, ITPR2, ARL17A, COG1, CHCHD6, HNRNPLL, MIDEAS, RFX5, EP300, MFAP5, C19orf38, CGRRF1

Column: pcbi.1010761.s009.xlsx-Epi_GEMs-V559
Genes (43): PHF2, ELMOD3, VCL, ZNF680, ADGRL2, RAF1, ICE2, GALT, PPM1F, PMAIP1, THAP1, RPS6KA4, RTKN2, PNPT1, B3GALT4, DUSP6, CCDC186, NBEAL2, LGALS8, STXBP5, RPS3, H2AC25, TBX1, CPVL, C2CD3, CPEB3, DPYSL2, STXBP2, LLGL2, RUNX1, TF, KRT17, PARD6B, ADIRF, ZFYVE27, BAMBI, KRT81, TCN2, TMF1, METTL3, LGMN, ZNF514, CDH11

Column: pcbi.1010761.s009.xlsx-Epi_GEMs-V560
Genes (44): CEMIP, STN1, HSPA1B, KRT6C, FAM53B, BLTP3B, UQCC5, HDAC7, C12orf75, CBR4, TNPO3, SGSH, CWF19L2, LENG8, SLC25A45, FEZ1, SLC39A9, CALML3, SGF29, RPAP2, ZNF524, ZNF414, ZNF699, CNOT10, SDC1, RGS2, ZNF451, CA9, SLC26A11, ZNF747, CXCL17, NPW, APOL1, MPZL2, ZNF8, STX16, HOXD8, UBXN7, SPTLC2, RYBP, DIP2A, TRIB3, PARP8, ATG9B

Column: pcbi.1010761.s009.xlsx-Epi_GEMs-V561
Genes (46): S100A14, MLH3, FOXJ2, VPS53, ATG7, OSGEPL1, MIB1, BCAS4, C1orf56, NFIL3, CENPB, SLC7A6OS, CERK, HINFP, TSPAN2, ELL, ZKSCAN1, CPT1A, SLC30A4, SETD5, PTPN12, EED, HECA, ZBTB35, CNOT9, KLHDC10, AQR, PPP1R16B, EIF4E3, KMT2C, RCOR1, ASAP1, NCOA3, SPEN, SLC33A1, PPM1A, ARFGEF1, CMIP, ZCCHC7, HACD4, TNFSF13B, UBXN2A, ADRB2, MMP14, PRRT2, KMT5C

Column: pcbi.1010761.s009.xlsx-Epi_GEMs-V562
Genes (46): HELB, BEX4, PNPLA8, CAMK2D, AP2B1, FBXO34, ASAP1, MAL, ZNF644, WRN, GBP1, TSLIG3C, LIN7A, ARID4A, DEGS2, ZNF362, PPP6R1, LIPA, MGST1, BCL11A, CCND1, IL7R, ORMDL3, ANKRD42, FOXP4, GOLGA4, PRR14, FAM111A, RAB24, DIS3L2, MED1, TMEM192, ZSWIM9, KCNQ1, OTUD7A, PUS10, DHRS1, CFAP410, ASNS, ERO1A, LOXL1, PRKCH, ARIH2, MBOAT7, CDS2, LRIF1

Column: pcbi.1010761.s009.xlsx-Epi_GEMs-V563
Genes (48): SMIM1, CACNA2D3, FOXK1, BASP1, BRAF, NCKAP5L, ARL14EP, TBC1D4, JAML, ZNF91, RFX2, HELZ, DICER1, CKAP4, PPP4R3B, AZI2, FLVCR2, H2BC11, CDADC1, YOD1, DEPP1, SMARCC2, FCHO1, SHISA2, PRKACA, ZNF304, MCTP2, ZBTB49, POLR1F, TNFRSF12A, B3GNT2, NSF, CPVL, ZSCAN18, APOE, ZNF611, FYRD1, PIK3CA, TP53INP2, ATF7IP2, NR2C1, RAB3GAP1, THAP2, PPM1M, TAGAP, EPHA2, COL18A1, IFRD1

Column: pcbi.1010761.s009.xlsx-Epi_GEMs-V564
Genes (45): ZNF200, VPS13A, CERT1, HPS1, TRIB1, PEAR1, PARP12, METRNL, RAB1B, ETV7, SEC24B, PPP6R1, CCL2, MAP1LC3A, PATL1, PRR5, B4GALT1, MAPKAPK2, SELL, SLC25A26, FXYD2, CMTR2, ZNF875, MAML2, AUTS2, NTHL1, PAQR6, ORC2, ZCCHC10, MYC, JUNB, GOLPH3, ZNF830, C5orf22, IGIP, NCF4, CTHRC1, PPP4R3B, SESN1, PLEKHF2, LMO2, PRPF18, CRYAB, FNDC3B, PIF1

Column: pcbi.1010761.s009.xlsx-Epi_GEMs-V565
Genes (45): PDE4DIP, SLC25A44, KLHL18, ZDHHC2, CPPED1, RBM12B, ABHD3, CTTN, RPS27, BCL3, PI3, RDH11, HOXB2, RREB1, ST6GALNAC6, NEDD9, ZNF875, IGFLR1, CHRNE, CST3, HERC1, NPL, SAMD4B, MBD6, CAPN10, PTAFR, ZNF217, TIA1, KMT2C, UBA1, SLC7A7, KRT75, PPWD1, NGDN, DUSP10, ERN1, YTHDF1, ZNF8, VIM, ZC3H12A, BACE2, OSBPL7, TRPM2, MCRIP2, PUM2

Column: pcbi.1010761.s009.xlsx-Epi_GEMs-V566
Genes (46): STAM, GPX3, POU5F2, MAP3K11, BCAM, IFI6, BCAS4, ARHGEF3, PRKRIP1, ZDHHC21, LPCAT2, DENND10, HSPA6, MTFP1, SOX2, TSPAN4, LRP1, CBFA2T2, TMEM209, S100A4, PLXNA3, NID1, BEX3, IRAK4, CYSLTR1, TMEM41B, XAB2, EDEM1, LRIG2, POLR1F, IGF2, PNPLA8, RNF41, PLAG1, CSNK2A2, PHACTR4, DOCK5, RAB20, XPO6, C1S, STX12, GATD3, MED15, RGS14, ZBED2, TSC22D2

Column: pcbi.1010761.s009.xlsx-Epi_GEMs-V567
Genes (46): MAPK8IP3, CCN1, F8, SMAD1, OAS2, KIAA1143, CYGB, MCF2L2, ESCO1, PODXL, ADIRF, KRI1, KRT17, UBN2, SMPD1, SCAMP1, NRP2, GTPBP1, RAB13, ZFYVE26, SFR1, RASA3, FCGR2A, UGCG, PDLIM3, PDE6B, PLPPR2, MGP, LIPE, CENPB, SERINC5, ATG9B, SDC1, SORL1, HYCC1, TMEM170A, NUP50, EXOC3, GPALPP1, TRIM14, IREB2, ANKRD36B, GON4L, RFNG, AP3M2, GEM

Column: pcbi.1010761.s009.xlsx-Epi_GEMs-V568
Genes (47): SLF1, EPHA1, TRIM8, TRIM52, KIF2A, DCUN1D1, MRE11, RUNX2, LMTK2, SAMD9, KBTBD8, TUT7, ATG9B, PGF, H4C3, ZKSCAN1, VCAN, TNFAIP3, STAT5B, RCAN2, SWT1, THAP12, CHI3L2, TASOR2, TSHZ2, C3orf38, EPB42, TPPP3, LYPD2, GMFB, MTMR12, PMS1, BAHD1, GDPD1, GTPBP10, ZNF331, UBR2, ZNF562, TCF7L2, PRKRIP1, MROH1, PAFAH2, HELLS, STN1, PBXIP1, TAOK1, SLAMF1

Column: pcbi.1010761.s009.xlsx-Epi_GEMs-V569
Genes (46): LMTK2, SOCS3, CLEC4D, SORD, KIAA0930, SEC23A, EHMT2, TBC1D2B, WDFY2, KLRG1, HELZ, SDE2, KLF5, VWA1, LPCAT4, DUSP23, ZNF506, MIDEAS, ACAA2, STRADB, ZMAT1, ALG13, CSAD, GPANK1, LEF1, APOBEC3C, ATOSA, DCAF15, L3MBTL4, ADHFE1, SPG11, BMPR2, PCGF3, C1orf21, APC, SAMSN1, MKNK2, EZH1, ZG16B, PHC3, CARS2, SESN2, AUTS2, POLK, EGFL7, TARBP1

Column: pcbi.1010761.s009.xlsx-Epi_GEMs-V570
Genes (46): CACNB1, GALNT1, IGFBP3, MAP3K11, ZNF562, LIPA, CKAP2, FAM117B, BCL2L1, KCNK6, PHLDA2, ZNF217, LPAR6, TMOD2, UBR5, SULT1A1, VPS36, FLOT2, TRAPPC14, KPNA6, ZNF28, RRM2, LPAR5, GON4L, LEF1, RIF1, STAM, LDLR, MAP3K8, CD200, AP1S3, IRAK3, EEIG1, UBA1, TUBGCP4, MRPL1, SGTB, CNOT4, GPD1L, SMARCA2, ESCO1, KLC1, ATP2B1, CD38, EHF, ZSCAN5A

Column: pcbi.1010761.s009.xlsx-Epi_GEMs-V571
Genes (47): PUM2, STAU2, MATN2, RAF1, DFFB, CCN2, MAP7D3, TOP2B, CLIP4, NAA25, CCNY, NF1, TRIM11, NOTCH1, TRIM13, ABHD14A, CKLF, PNPLA2, MGLL, EXOC1, BLTP3A, NCOA6, GSAP, SLCO2A1, UCHL1, GPANK1, CENPB, TMED5, TMEM106B, CASP10, KCTD20, CACNA1A, PI4KA, RFX2, ENG, MAP9, ANKS3, ACAT1, MAP3K11, GALNT2, H1-0, TMEM33, ZNF628, NBPF15, VPS36, AMT, NAAA

Column: pcbi.1010761.s009.xlsx-Epi_GEMs-V572
Genes (45): GCLM, ARMCX5, OAF, EHMT1, CEP128, FMR1, NOL10, TTC32, ENPP4, STAU2, ZDHHC21, KIF2A, HUWE1, MYOM2, GAB3, DUOX1, TPRN, FBXO31, RSKR, SECISBP2L, CGAS, STXBP3, DBF4, UPP1, FNDC3A, DAPK1, SMPD1, MIIP, NOTCH1, TMEM40, NSUN6, SUN1, ABLIM1, H1-0, CD59, ITGAM, TOP3A, ASNSD1, PLAUR, KLF7, LY6G5C, ARHGAP17, RAI14, CD247, ZNF16

Column: pcbi.1010761.s009.xlsx-Epi_GEMs-V573
Genes (48): RBM47, EML4, CD27, PLEKHA2, TCEAL9, FOXK1, CDKN1C, MVD, SRD5A3, DDX3Y, CALML5, CPD, IRS2, VPS41, PPBP, ACAT1, C2orf69, B3GALT4, CATSPER2, SLC38A7, MRE11, COG1, TMEM40, ATMIN, GATAD2B, SUGCT, USP9X, TBCCD1, PANK2, GPATCH1, NEIL1, ITCH, NEO1, ARB2A, MFSD11, CEP162, TP53INP2, CENPT, ZNF75A, LYN, TAF6L, STRBP, ZNF740, VPS36, RCOR3, AMT, KRT7, CAPS

Column: pcbi.1010761.s009.xlsx-Epi_GEMs-V574
Genes (48): RMND5A, ZNF420, P2RY11, MTREX, SULT1A1, TXNDC11, ALDH2, TXNDC16, ZBTB21, SZT2, HERC6, RNF144B, CKLF, DAAM1, ZNF778, WAPL, MAP3K11, HMOX1, ZNF780B, GPR68, RP9, NFAT5, PDZD8, PTPRG, NOTCH3, COP1, TYK2, ZNF544, NTS, MBTPS1, SERTAD3, ATP6V1A, LIMA1, STN1, NAA40, PANK2, GCLC, MON1B, CORO7, CXCL2, UNK, TMEM41B, ZNF267, ENO2, RNF170, DHX8, TMEM106B, NPEPPS

Column: pcbi.1010761.s009.xlsx-Epi_GEMs-V575
Genes (46): LAIR1, SLC16A3, PSTPIP2, CXCL14, DYNLL2, DAPP1, SLC38A10, ERMP1, PSPC1, ZBTB35, IL11, CUL3, MTMR3, SFRP2, ADCK1, UBXN7, NF1, FAM193A, ATF3, MAP9, ARMC8, NIPBL, DENND10, ITPK1, HNRNPUL2, TK1, ZMYM5, CCND1, CEP78, TAF13, UBXN11, DUSP22, TIGD7, LAMA3, ZMIZ1, PURB, ZNRF1, CYB5R1, CNTRL, ATF7IP, RASA3, TAGLN, USP47, ITGA6, SAMD1, BAZ2B

Column: pcbi.1010761.s009.xlsx-Epi_GEMs-V576
Genes (45): DDHD2, RABL2B, PSD4, ATXN2, WDR6, RPS6KC1, GLE1, HMGCR, GOLGA8A, NCOA6, LILRB3, CENPF, LGMN, ABCA7, TNFSF13B, CALML3, ZNF48, EGLN1, BACH1, SMPDL3A, UBE2G2, MYADM, ZNF606, ATP6V1A, ECM2, FRMD8, LAMB3, TINAGL1, ZNF124, ZNF385A, RRAD, DHX30, PLAT, C1orf162, SLC25A37, ACTN1, IRS2, ATG7, LGALS3, OTUD5, PRRT3, VPS36, CHI3L1, GPX3, COL19A1

Column: pcbi.1010761.s009.xlsx-Epi_GEMs-V577
Genes (44): PRDM1, ZNF426, TRMT10B, GCH1, CCDC3, MIDN, NPW, PPFIA1, PCLAF, DGKH, SPOP, DYNC2I1, SH3BGRL2, KMT2C, PPM1A, STX17, MVB12B, LETMD1, GOLGA4, ARL14EP, CNOT6, RHOU, BDP1, CAPN15, DNAJC10, XPC, MAPK14, KLF2, ATG7, IDO1, C2orf42, BROX, ZC2HC1C, CALML3, SLC4A7, PLEKHO2, KPNA6, PRPS1, OMA1, LRIF1, C19orf47, TENT5A, PGBD4, PRKRIP1

Column: pcbi.1010761.s009.xlsx-Epi_GEMs-V578
Genes (46): CWC25, WDR82, AREL1, NSG1, SPSB2, ATP1B1, PPP1R3E, ADNP, E2F5, GPX3, PPIF, KBTBD3, RGS2, TMEM168, GAN, POGLUT1, BTG2, C21orf91, DSP, H2AC20, TULP4, PPP1R35, PLEKHM1, TSPAN5, CD34, MYL1, CPSF7, ZNF766, PTPRG, TAPBPL, FYRD1, GNAQ, C2orf42, FAM193A, SCAF8, UBE4B, TIMP2, SPEN, DUOXA2, BICRAL, SPRR2B, DNAJC13, AGR2, ANKRA2, ZNF638, RHOT1

Column: pcbi.1010761.s009.xlsx-Epi_GEMs-V579
Genes (48): PUS7L, XPA, SPATA20, ADNP, SYMPK, RANBP6, ZMAT1, CXCL5, KLF12, SPN, SLFN13, CDK12, SERP2, ALOX5AP, RALGDS, RNF135, MON2, TNNT1, TMEM167B, ASAH1, STK38L, FAM13A, LGALS9B, ZBTB26, LYAR, ITPRID2, PTCD3, KCNK12, CNOT4, CSKMT, RAD54L2, EVI5, PLAUR, LRP2BP, KPNA6, MIDEAS, HPS4, PKN2, RNF220, RGS9, CREBBP, DCAF8, ZBED5, MEX3C, NT5C3A, CTDSPL2, STX3, IL4R

Column: pcbi.1010761.s009.xlsx-Epi_GEMs-V580
Genes (46): ADA, P4HA1, HUWE1, IVNS1ABP, CREB1, TWIST2, STXBP5, JAG2, C1orf174, PPP1R3B, HILPDA, TRIQK, DCAF15, PHC3, GALNT6, MDM4, PLCXD1, NFKB1, PIDD1, FNDC3B, GXYLT1, MAPK14, AGTPBP1, CASP2, CXCL6, GALK2, PSTPIP2, DEFB4A, DGLUCY, SCAMP1, KRT4, BTG1, TAGLN, PDP1, PRDX1, SNX30, CEP290, BATF3, ME2, BLNK, USF3, YLPM1, ABHD14A, ITGB2, ATF5, PTTG1

Column: pcbi.1010761.s009.xlsx-Epi_GEMs-V581
Genes (47): ARID4A, LGALS7, PREPL, EMP2, JADE1, ARMH3, RBM33, GTF2H2, STXBP3, SUPT20H, MON2, KRT5, USP51, ZFAND2A, NPEPPS, BAMBI, BCOR, RABGAP1, ABCC10, VAMP4, KCNE3, ANKRD27, BTN3A1, MFSD8, BCL2L11, XPC, TMUB2, FOXK1, WDR44, SLC26A2, TMEM120A, AASDH, ADRB2, WDR11, DHRS3, RFFL, IVNS1ABP, ZNF280C, PLVAP, IKBKB, BBIP1, SLC39A10, UFL1, RBKS, SEMA3C, CTSZ, SLAMF9

Column: pcbi.1010761.s009.xlsx-Epi_GEMs-V582
Genes (45): RBM43, ARMCX3, GNB4, PIAS3, EGFL7, DOCK9, THAP12, ATP13A3, XIAP, CUL9, TMEM161B, JUP, MED13, WDFY1, ZNF814, HES4, ANKRD22, ARL4A, DGKH, KLHL18, ZNF586, UBR1, UBXN2A, LGALS3, E2F3, GOLPH3, ASCL2, NIPBL, SLC30A4, RNF130, SH2D3C, THEM4, TNPO3, SOCS2, FUCA1, GCNT2, MMRN2, ZNF703, NSMAF, RNF4, SMAD1, ADAM28, SLC25A36, STX1A, SNX13

Column: pcbi.1010761.s009.xlsx-Epi_GEMs-V583
Genes (46): TLE1, NADSYN1, ATP6V0A2, WDFY3, EPB41, HSH2D, NOTCH1, NPLOC4, PHF8, TMUB2, ZSCAN12, FAR1, COG1, IL6R, CMC1, RAB5B, IRF2BPL, NLRX1, DHX30, UBR2, MRPL1, BKGD, SHLD1, ZNF554, PHF2, NUDT17, SENP5, GALNT11, KRT16, F2R, NFX1, TMEM140, PIEZO1, NUFIP2, POGZ, HOMER1, KAT8, PPP6R1, CNOT8, CBX4, YBEY, UNC13D, IRF2BP2, STEAP1, KAT7, C15orf40

Column: pcbi.1010761.s009.xlsx-Epi_GEMs-V584
Genes (46): TUT1, RC3H2, SERTAD2, ASPN, SFT2D2, DBF4, DERL3, MBD2, MED29, SMC1A, NBAS, CALML3, ANGPTL4, SULT1B1, ATXN3, FKBP15, SIDT2, FAM53C, NUMA1, TK2, TULP4, WDR5B, CFD, DENND6B, LRRC17, CDK12, FBXL4, USP11, RETREG3, EPHB6, NEIL2, GOLPH3, DDIT4, SGMS1, B4GALT5, CAPN7, PLA2G6, MEF2D, ANKFY1, NUDT19, TAF13, ZNHIT6, C19orf33, OLFML2A, MAFK, FRMD8

Column: pcbi.1010761.s009.xlsx-Epi_GEMs-V585
Genes (45): DCP2, HIVEP2, ZNF564, GARIN2, KDM7A, NCALD, RHOT1, LYL1, FBXL17, VPS8, AP2B1, DMAC2L, FRMD8, ATAD2, RBMXL1, CRIP2, TXNRD1, MSRB1, C1QTNF3, OVOL1, SNX29, C6orf47, PALM, ATP2B4, NBL1, ATG2A, PPP2R5E, MTG1, APOL3, FBXO34, RANBP9, SFT2D2, SETD1B, GPR15LG, EHF, SNTB2, FOXK1, RECQL, P4HA1, F8A3, APOBEC3C, UBQLN2, EID3, RFNG, NBPF12

Column: pcbi.1010761.s009.xlsx-Epi_GEMs-V586
Genes (48): MINDY1, P4HTM, SLC36A4, ABHD14A, PRKCE, DAPK1, NUMA1, TPPP3, MID1IP1, PBRM1, PYGL, ZNF41, ZBTB7B, TLR6, STK24, RHOU, ARMCX3, DUSP18, LIPT1, TOP2B, APOM, FAM53C, VPS36, NBPF14, HELB, ABHD17A, PPFIA1, MDFIC, PDP1, WDR82, ZNF277, GAB3, KCNK6, CARF, MMP10, MROH1, TMEM182, SOX9, H2AC25, BAMBI, CALHM6, RASSF2, PLEKHG3, CMTR2, SSBP2, ASS1, CCDC186, MEF2A

Column: pcbi.1010761.s009.xlsx-Epi_GEMs-V587
Genes (46): DDHD2, S100A7, EZH1, ANKRD17, BROX, ITPKB, ZHX2, EGR3, RB1, XRN1, AQR, ISG20, SF3A2, PRMT2IP, ANGEL2, ETV7, CYB5R1, SF3A1, STXBP6, SGMS1, IRAK3, ZBTB48, ANGPTL2, ZNF217, AGGF1, DSG3, AKTIP, RBM45, AFTPH, MFSD11, SULF1, ZNF688, STRN4, VRK3, TTC39B, LYPD3, VCL, CPM, POLL, POFUT2, DHRS1, GSN, RAB1B, DCP1B, IGF2R, TMEM60

Column: pcbi.1010761.s009.xlsx-Epi_GEMs-V588
Genes (44): ZC3H4, GPATCH2L, MRPL10, UBR5, NELL2, AKR1C2, DGKE, ZNF277, ST3GAL5, OPA1, RAD9A, ALG12, ZCCHC24, WHAMM, GABARAPL1, CYP4F22, HELLS, TSPAN1, ZNF429, NFKBIB, TRIM14, FHIT, UNC119, SGMS2, FYRD1, IRF2BPL, HCK, CORO1C, NCBP3, MIA3, RASD1, UGDH, TENT5A, SLMAP, AJM1, CDKN1A, MAP4K2, PHF12, LTBP4, ARHGAP29, FGFBP3, PKN2, NT5C3A, AP3M1

Column: pcbi.1010761.s009.xlsx-Epi_GEMs-V589
Genes (47): MED29, ATG14, SDC1, PDGFA, UBE4B, KLHL25, TNNT1, PRSS27, AOAH, SLMAP, DENND2C, FILIP1, UBN2, TMEM60, CATSPERG, ZNF331, OCEL1, RXRB, ZFC3H1, ATXN7, CCDC14, ATP13A3, BRD3, POLG, CD55, GFOD1, SBF2, FKBP11, ANKRD52, NDE1, PIK3R1, CENPW, PGBD4, SPRTN, SIN3A, TNRC6A, ATXN1, APC, USP11, HDAC9, NOL10, MSC, ANK3, UBE2W, EPB41L3, LYPD3, ACOT4

Column: pcbi.1010761.s009.xlsx-Epi_GEMs-V590
Genes (45): C3orf38, LARP4B, NIPBL, FMR1, SUPT20H, ACLY, RHOB, TAGAP, EHMT2, CCDC142, ARL8A, RPA4, NCOA2, DHX30, PPM1A, SMAGP, RDH13, PDE4A, FBXO11, HUWE1, PIKFYVE, NRG1, ATXN2, RCBTB1, EXOC1, GOLGA8A, HEXD, BPGM, NADK, UNK, BGN, NT5C3A, B3GALT4, ACER3, IRAK2, ZBTB38, IFIT1, DUSP23, VRK3, CUX1, TRAPPC2, MAPKAPK2, NUP210, DDHD1, TMEM33

Column: pcbi.1010761.s009.xlsx-Epi_GEMs-V591
Genes (47): ZNF281, TRIM14, WBP2NL, SLC25A26, SFR1, FCGBP, VMO1, KRIT1, ISG15, FBXW7, NEU1, EMP2, ZNF234, DPF2, RIC3, TOR1AIP2, SPATA20, NR3C1, FHIP2A, MAGT1, GADD45A, GSDMB, CASC3, RUNX1, SLC51A, SERPINH1, CHD3, ANGPT2, EVI5, ITPR2, STK11, SERTAD2, NEK7, PLTP, PDE9A, PCNX1, SYNGR1, EPAS1, EML3, SEC23IP, WWC3, DNAJC10, TFDP2, ITGB8, MDK, TMX3, ZNF467

Column: pcbi.1010761.s009.xlsx-Epi_GEMs-V592
Genes (45): KIF13A, RAB13, CAPS, TNFRSF18, NF1, PALMD, CASD1, HACD4, TNKS2, SF3B3, ADPRM, INSIG1, HELZ2, TSC22D2, CCDC159, EMILIN1, MEGF9, GPC3, CCP110, LIN37, AKAP8, HOXB2, CNOT8, H2BC21, ALDH3A1, ATP6V1B2, IRS2, ATXN1L, TRAFD1, IFIT2, RNF169, SETDB2, SELENOO, BMAL1, USP47, ARID1B, PM20D2, PSMA6, PPTC7, P2RY11, CREB1, COL6A2, SGPP1, NUFIP2, LTC4S

Column: pcbi.1010761.s009.xlsx-Epi_GEMs-V593
Genes (48): CNPPD1, OSBPL5, RCBTB1, NAGA, UGCG, SPIN2B, PANK3, CDKN2AIP, RBM41, SCT, PROX1, USP33, LYN, AKTIP, SVIL, PRKX, AFAP1L2, DSC2, ARB2A, AMFR, TOR1AIP1, TMEM40, RFLNB, PRPF18, EXOC6, SYNGR1, GFOD1, EMB, SH3BGRL2, CYBRD1, IL1B, F8A1, CTBP1, ICE2, ZDHHC17, INTS6L, UBE2C, SC5D, INO80D, SHLD1, PHC3, MTERF2, PPP6R1, TAB2, SBNO2, EML3, NR4A1, TBX1

Column: pcbi.1010761.s009.xlsx-Epi_GEMs-V594
Genes (46): NIPBL, ZNF155, KIF13A, KBTBD7, HERC6, OASL, CDK5RAP1, SPOP, CKS2, COL9A3, UPK1B, PSMA6, TMEM127, CDK12, CUL4B, XRCC4, LYNX1, OSTM1, AP4S1, ZNF692, SELL, TRIM5, PPWD1, U2AF1, KLHL20, FRYL, SCAF4, FBXO28, SERPINA1, TTC7A, FAR1, SLC25A45, CMPK2, C6orf132, NPC2, APOBEC3C, NLRX1, PUM1, MOSPD2, SNX14, VPS52, PRKAA1, TMEM245, NFE2, NPC1, TP53INP1

Column: pcbi.1010761.s009.xlsx-Epi_GEMs-V595
Genes (46): SAP25, USP22, WASHC1, SMAD5, KIZ, VCPKMT, CPPED1, PITPNC1, INTS1, ETNK1, ARMC7, FAM53B, WHAMM, MAP2K7, ATP11B, CXCL8, FAM110A, APAF1, PCSK1N, PWWP2A, PI3, AMTN, DYRK1A, SLC36A1, MEF2A, BTN2A1, OTUD7A, ZNF234, TMT1A, CDK6, HPGD, ZNF83, CARNMT1, RAD54L2, WASHC4, XPO1, RNF4, ZDHHC21, CD36, GALNT1, FBRS, TFDP2, NAB1, SCAI, PABIR2, ZNF592

Column: pcbi.1010761.s009.xlsx-Epi_GEMs-V596
Genes (47): FHIP1B, OPN3, BCAM, NBN, NFATC2, SIN3A, HAMP, TGM2, SUPV3L1, ABCA5, ZNF808, CD9, NCF2, DYNC2I1, ZNF148, NPRL2, ZNF280C, CCL3, GAN, MGLL, ACRBP, BBC3, SLC2A1, POLL, SLC39A9, STX16, NRDE2, PDZK1IP1, HNRNPLL, ANKHD1, INAFM1, RAB3D, UBR5, THBS1, USP38, SIN3B, GNG4, PTCD3, ACER3, YLPM1, MT1M, MKI67, ZNF225, DHRS3, SDR39U1, TTC39B, GRIPAP1

Column: pcbi.1010761.s009.xlsx-Epi_GEMs-V597
Genes (44): BICD1, TANGO2, SAMD8, SENP7, H2AC20, CXCL16, MPRIP, PELI1, TDP1, CREB3L2, MTA2, C2orf68, PDE3B, SPRR2G, CLASRP, SRBD1, MTMR12, RANGRF, SPTLC2, CRCP, NIPBL, ISG20L2, TFR2, IER5L, GATAD2A, NBN, ANAPC1, TBC1D14, VRK3, EEIG1, DDIT3, DHRS3, ESYT2, PCIF1, WDR73, TOB2, UBR5, ZRSR2, CUX1, MAP4K5, ATG13, HDDC3, ZNRF1, RGP1

Column: pcbi.1010761.s009.xlsx-Epi_GEMs-V598
Genes (47): C5orf22, TGFB3, LENG8, DHRS1, SMOC2, AFTPH, SLMAP, TIFA, GCNT2, CHERP, C1orf56, ABCD4, MT1M, TOM1, ZNF665, ZNF780B, TNPO3, PAPOLG, PALMD, TGFBI, ZNF142, SEC23A, NXPE3, GPRC5A, ADNP, GALT, FOXN2, MEMO1, TRAF6, KIAA0825, CHSY1, ERN1, GOLGA7B, LPIN2, CEACAM1, DPP4, MAVS, GPR155, FURIN, GALNT2, RNPC3, TCTN3, HEG1, IRS2, IL11RA, HOMER1, KIF13B

Column: pcbi.1010761.s009.xlsx-Epi_GEMs-V599
Genes (47): EML4, NDE1, C3, RYBP, DCAF15, REXO1, RNGTT, SLF1, CKAP4, MKNK2, ZBTB35, FAM53B, RCHY1, PHF3, TMEM167B, XPO1, ASNS, CTSV, CLCN7, PFN2, MDM4, CYP1B1, AKT2, RAP1GAP2, OTUD1, METTL3, PARP12, RANBP6, SLC30A7, DSG3, VWA5A, FYRD1, BBC3, VAMP1, ATG9B, MMP19, TSC22D2, DPP4, CRADD, FHL1, CENPM, UPF3B, MVD, ALG13, CUL9, MBD6, NUDT16

Column: pcbi.1010761.s009.xlsx-Epi_GEMs-V600
Genes (48): PRDM15, OCEL1, PRMT2IP, STK24, COXFA4L3, MIA3, STRN3, CES2, C2CD4B, PPFIBP1, SWAP70, PCSK1N, RGCC, DDX51, CHORDC1, ANKRA2, CDKAL1, DAPL1, RASGEF1B, INSIG1, MIIP, AP2B1, FBXL5, TXNRD1, CBFA2T3, BCL2L14, SOX9, ZNF426, EFR3A, ZNF707, CFAP20, UBE4A, WDR82, ALG12, ABLIM1, MLXIP, BEX3, NUP160, ZNF546, ZNF41, CGRRF1, RAMP1, CDH13, CXCL13, SLC38A10, MAFK, DGKH, EFNA1

Column: pcbi.1010761.s009.xlsx-Epi_GEMs-V601
Genes (46): NFKBIA, PIAS3, MCRIP2, SLC33A1, GMCL1, OGT, ASB2, HSPG2, CACUL1, ITPRID2, CARNS1, CDK1, RPUSD2, ID1, SFT2D2, BTG2, ATP5MGL, SEZ6, ADAMTS6, KMT2B, KRT1, RBM22, HYCC2, MRPL1, DOCK11, HIPK3, RABEP2, SEC23A, BCAS3, RGS3, CRCP, RPTOR, JAK2, AOPEP, EIF5AL1, NAAA, HSPBAP1, PPP4R3B, ZNF398, TMEM106B, HPSE, COL18A1, DICER1, PUS7L, TBC1D31, SFSWAP

Column: pcbi.1010761.s009.xlsx-Epi_GEMs-V602
Genes (43): PURA, BTBD9, NBPF15, KIF2A, CDC42EP3, TNFSF14, TM7SF2, CREB3L2, HOOK3, NPIPA1, FILIP1, VPS26B, PDS5A, RNF141, RAD9A, MAML1, ABHD17A, MMD, TMEM135, PRKACA, KIAA0930, MALL, DIDO1, TMEM87B, ZNF7, VILL, NCK2, CBL, ADAT2, ZNF414, FHL1, GNPAT, RBM33, CNOT4, HSPA1L, KAT6B, NDRG2, ECD, APOBEC3G, MON2, MDFIC, P4HA1, RIGI

Column: pcbi.1010761.s009.xlsx-Epi_GEMs-V603
Genes (43): NBN, VPS45, LY6K, JDP2, GPD2, SEL1L, TLNRD1, SLC33A1, PIK3C3, METTL15, SRF, ZNF562, NUP153, BCAM, ZNF688, ST3GAL2, ETS2, ZBED4, PPIP5K2, ITFG2, ZBTB38, PKIG, DDI2, HDAC7, AZI2, ECHDC2, FYRD1, TMEM229B, MAPK14, ARSG, BRD9, RAF1, TOB1, RRM2, TAF1C, KLC1, ZBTB39, F8A1, UNC119, TSPYL4, DUOX1, PFKFB4, LRRC26

Column: pcbi.1010761.s009.xlsx-Epi_GEMs-V604
Genes (47): AKAP17A, MPZL2, ADGRL4, ZNF264, TMEM41B, TNFSF10, GPX2, OTUD3, DNAJB1, STXBP6, KLK6, RPS6KA4, SENP5, HEG1, JUP, SRBD1, MCPH1, RYBP, CCDC88A, PLK2, TMCC1, NEK7, LLGL2, C1GALT1, PDE7B, CENPM, SETD1A, CERK, MVD, TCEAL9, GZMA, TNKS, STXBP5, NCOR2, MS4A7, NAPB, TMEM107, CC2D1A, MAN2C1, HNRNPLL, NOL10, FBXL3, AMPD3, SLC26A2, TRIM14, SAMD8, MAPRE2

Column: pcbi.1010761.s009.xlsx-Epi_GEMs-V605
Genes (47): OTUD3, IER5, XPO6, IRF8, LTBP4, RXRB, PTPRE, PARP8, RREB1, USP10, PILRB, ARHGAP1, ACSM3, FHIT, SFT2D2, CDK6, SULT1A1, MAPRE2, XPA, ATF2, NUDCD3, DCUN1D1, CCR5, PATJ, STEAP1, MGRN1, NEU1, CUL3, ALDOC, SDR16C5, IFITM3, ID2, ZNF736, EDEM3, SSX2IP, KAT6B, IFIT5, KCNK6, CMC1, CEP350, SGSM1, MKNK2, RAD9A, TNFRSF21, DMKN, CCNY, THAP12

Column: pcbi.1010761.s009.xlsx-Epi_GEMs-V606
Genes (48): CPPED1, ASB7, FRYL, ERGIC1, ANKRD35, ANKRD22, CRLF3, CCDC88A, CLMN, MIB1, ADPRM, ZBED5, KRIT1, INKA2, MALL, SLC5A3, MYL5, SUSD6, CLSTN1, MMP23B, SP140L, LMBRD2, BIRC3, CHD3, ATXN7L3B, SMAD1, C3, ITPK1, SMAGP, DUSP22, LTO1, SUPT3H, POLG2, AEBP2, AVL9, SERTAD3, GZMA, OASL, ATG9A, FBXL20, POU2F1, TIPARP, SOSTDC1, DCAF16, NOTCH1, NCOA3, RBP1, TRIM73

Column: pcbi.1010761.s009.xlsx-Epi_GEMs-V607
Genes (47): SECISBP2L, CLMB, TMEM106B, BCL11A, ZSWIM8, DGCR2, N4BP3, BRF1, RANGRF, NAALADL1, PELI1, KPNA2, ARHGAP25, ZNF787, SS18L1, IER5, ZNF628, SYS1, PCSK5, CYB5R1, TTPAL, KCTD7, ECHDC2, CA11, XPO1, RAD9A, ENC1, ZNF26, NXF1, LENG8, PRDX1, CLEC2D, NR3C1, RBM26, CAPG, CSKMT, SPTBN1, CEP57, ZNF703, SCAF4, EDEM1, SERPINB13, IGSF8, RIGI, SEL1L, MIGA2, ECD

Column: pcbi.1010761.s009.xlsx-Epi_GEMs-V608
Genes (47): TMEM192, SBF1, LRRC7, ZBTB43, KIF1B, ABCA7, KMT2B, EAF2, MFHAS1, RAD9A, NRDE2, ST3GAL2, NSUN5, HERC1, RXRB, NOL4L, IL13RA1, BOD1L1, RAB3D, ZNF595, DDX39B, RASGRP3, PRPF18, MIGA2, RPS6KB1, MAN2C1, MYL9, ALOX5AP, FBXW4, TNFRSF11B, USP53, INTS6L, CFAP20, CTTN, DCAF8, CHD8, PPP3CB, SLC24A4, SNX30, MNDA, KIF13A, H2AC25, RABL2B, RAB11FIP2, KIF2A, CES1, MT1F

Column: pcbi.1010761.s009.xlsx-Epi_GEMs-V609
Genes (45): SERINC5, CWC22, ESCO1, VIPR1, IST1, RXRA, CCDC14, NADSYN1, ZHX2, PPP3R1, OPA1, CCL20, THAP7, PNPLA2, C1orf174, WHAMM, MEF2C, ADRB2, CCR10, CBFA2T2, NKD2, DYNLL2, SSBP2, ZNF345, TMEM131, MMD, AMN1, CD72, MLH3, SPARC, CPM, DUSP14, ITGA10, MT1E, TMEM267, PRR12, AGFG1, ZNF800, MAGT1, ADAM19, URGCP, UQCC5, SUGP2, ZNF266, HUS1

Column: pcbi.1010761.s009.xlsx-Epi_GEMs-V610
Genes (45): DUSP2, DCP1A, PSME4, UQCC5, TC2N, DUSP10, RANGRF, ZBTB1, RNF38, MAML1, ANKRD27, HOXB3, SRGAP3, MSI2, UNK, RPS6KB1, BRAF, SIRAL2, PI4KA, CREBBP, HCAR3, INPP5F, B3GALT4, NUP98, SLC30A1, FHIP2A, SEMA3A, CLN3, ARMC8, NFATC2IP, EPM2AIP1, METTL8, MTUS1, SLC6A6, KPNA6, NAIP, IGSF6, GATA3, INSR, PPP2R5A, NPLOC4, DHX40, EXTL3, BIRC3, PPP1R14A

Column: pcbi.1010761.s009.xlsx-Epi_GEMs-V611
Genes (46): EXOC3, SPOP, TFEB, CAAP1, TMEM107, HMGCS1, TSC1, SCAF8, EFNA1, TTC22, EBF1, GGT1, RB1, C6orf47, MARCKS, RPA1, SC5D, PSPC1, PLCB1, UGCG, SBF2, SUSD1, ZNF761, MGST2, SLC16A7, JAG1, XRN1, IRGQ, EPB42, SOD3, PARP6, THBD, CLOCK, ING5, EPAS1, CPT1A, FMR1, GTF2H2, FAM91A1, DKK1, MICU2, TNFRSF1B, ADAMTS10, TRMT2B, RNF138, COQ7

Column: pcbi.1010761.s009.xlsx-Epi_GEMs-V612
Genes (44): ZC3H18, GK5, CNOT6, KCNK6, ZBTB1, STIM2, EPAS1, WWC3, PPP3CB, GCLC, PTGDS, KMT5C, TOR1AIP1, GPAT3, PRKRIP1, SRRT, APOOL, NGLY1, CD55, CYBRD1, JMJD6, TUBD1, CHRNB1, SLC39A9, ING3, ZC3H4, BTN3A1, IQCB1, FOXN2, MMP23B, ZC3H6, TMEM154, ATF1, TFRC, ASCC3, ZNF480, JOSD1, GMFB, ZMYM5, RB1, CEACAM6, CAMKK2, ZNF282, GPATCH2L

Column: pcbi.1010761.s009.xlsx-Epi_GEMs-V613
Genes (45): SLC7A6, ZC3H10, ELK4, TCF4, LRP1, HSPG2, CCNT1, PHACTR4, PLTP, APOL3, DIP2A, RABL2B, OTULINL, AOPEP, STAU2, PRDM8, COG3, PNPT1, THAP6, ETNK1, ARMC8, C2CD4B, PELI1, CIITA, VPS13D, ANKRD17, ALDH3A1, ADAMTS9, NMT2, EML2, KDM2B, CCNL2, NGDN, PRRC2A, CAAP1, PRKCH, SVIL, R3HDM1, CTBS, IL4R, SLC6A6, CCDC91, ARHGEF9, BICDL1, ZNF557
